Paper: PMC10582012
Gene lists read by software from the paper's tables and supplementary files (Rummagene). Names were converted to human gene symbols, whatever the organism studied; row order is not kept.

Column: 41419_2023_6191_MOESM9_ESM.xlsx-RACK1-flag-基因名称
Caption: (TMT)-based quantitative proteomics analysis was performed by PTM Biolabs (Hangzhou, China) as described previously [6**2**]  Supplementary Table2
Genes (290): ACTA1, ACTG1, ACTN1, ALB, ALDH1B1, ANXA2, ARF3, ARL2, ATP5F1A, ATP5F1B, BRIX1, BYSL, C11orf98, CALM2, CAVIN1, CBLN4, CCDC86, CCN1, CCT2, CCT3, CCT4, CCT5, CCT6A, CCT7, CCT8, CDK1, CFL1, CHST3, CLNS1A, CPSF2, CPT1A, CTPS1, DAP3, DDX1, DDX27, DDX3X, DDX5, DHX15, DIMT1, DLST, DNAJA1, EEF1A1, EEF1B2, EEF1D, EEF1G, EIF1AX, EIF4A1, EIF4B, EIF5AL1, EIF6, ERH, EXOC3L4, FAU, FBL, FLNA, FRG1, FTSJ3, GAPDH, GNL2, GNL3, GNL3L, GSN, GTPBP4, H1-0, H1-10, H1-3, H2AC1, H2AC20, H2BC21, H3-3A, H3C1, H3C15, H4C1, HNRNPA0, HNRNPC, HNRNPF, HNRNPH1, HNRNPK, HNRNPL, HNRNPM, HNRNPU, HP1BP3, HRNR, HSP90AA1, HSP90AB1, HSPA5, HSPA8, HSPA9, HSPD1, IGF2BP2, IGHMBP2, IMPDH2, IPO5, IPO7, IPO9, KCTD17, KCTD2, KCTD5, KDELR1, KIF11, KPNB1, KRR1, LARP1, LARP4, LARP4B, LGALS1, LLPH, LMNA, LSG1, LTV1, LYAR, MAP3K20, MAT2A, MBOAT7, MCM3, MCM7, MDK, METTL17, MRPL19, MRPL22, MRPL37, MRPL39, MRPL4, MRPL44, MRPL47, MRPL9, MRPS34, MRPS7, MSH2, MT-CO2, MTCH2, MYBBP1A, MYH9, MYL12B, MYL6, MYO1C, NAMPT, NAP1L1, NGDN, NIFK, NOL12, NOLC1, NOP16, NOP2, NOP58, NPM1, NUDC, NUDT21, PARP1, PCBP1, PFKFB4, PHKA1, PHKB, PKM, POLRMT, PPIA, PRMT5, PRPF31, PSMA5, PSMC1, PSMD13, PSMD2, PSMD7, PUM3, RAB5C, RACK1, RBM39, RBMX, RIOK1, RPL10, RPL11, RPL12, RPL13, RPL13A, RPL14, RPL15, RPL17, RPL18, RPL18A, RPL21, RPL22, RPL23, RPL23A, RPL24, RPL26, RPL27, RPL27A, RPL28, RPL3, RPL30, RPL31, RPL32, RPL34, RPL35, RPL36AL, RPL37A, RPL38, RPL4, RPL5, RPL6, RPL7, RPL7A, RPL8, RPL9, RPLP0, RPLP1, RPLP2, RPN2, RPS10, RPS11, RPS12, RPS13, RPS14, RPS15, RPS15A, RPS16, RPS17, RPS18, RPS19, RPS2, RPS20, RPS23, RPS24, RPS25, RPS26, RPS27A, RPS29, RPS3, RPS3A, RPS4X, RPS5, RPS6, RPS7, RPS8, RPS9, RPSA, RRP12, RSL1D1, RTRAF, RUVBL2, SART1, SCYL2, SDHA, SERBP1, SF3B1, SF3B3, SFPQ, SLC16A3, SLC25A11, SLC25A24, SLC25A3, SLC25A5, SNAPC1, SNRPB, SNRPD1, SPANXB1, SPATS2L, SRP19, SRP72, SRSF1, SRSF10, SRSF7, STK38, STOML2, SURF4, TCP1, THRAP3, TMA16, TOMM40, TRA2B, TRAP1, TRIM21, TUBA1A, TUBA1B, TUBB, TUBB4A, TUBB6, TUFM, U2AF1, UBA52, UQCRC2, VIM, WDR77, XRCC6, YBX1, YBX3, ZC3HAV1, ZCCHC3, ZNF593, ZNF598

Column: 41419_2023_6191_MOESM9_ESM.xlsx-vector-基因名称
Caption: (TMT)-based quantitative proteomics analysis was performed by PTM Biolabs (Hangzhou, China) as described previously [6**2**]  Supplementary Table2
Genes (275): AATF, ACTA1, ACTB, ACTG1, ACTN1, ACTR2, AKAP8, ALB, ALYREF, ANXA2, ARPC3, ATXN2L, BCLAF1, BPIFA1, C11orf98, C19orf53, CALM2, CAPZA1, CAPZB, CAV1, CAVIN1, CCN1, CCT2, CDC5L, CFL1, CHTOP, CLNS1A, CORO1C, CSNK2A1, CSTB, DBN1, DDX1, DDX21, DDX24, DDX3X, DDX5, DDX55, DHX15, DHX30, DHX9, DIMT1, DRG1, EEF1A1, EEF1D, EIF1AX, EIF4A3, EIF4B, ENO1, ERH, EXOSC4, FAU, FBL, FCF1, FLG2, FLNA, FRG1, FTSJ3, FXR1, FXR2, GAPDH, GNL2, GNL3, GPATCH4, GSN, GTPBP4, H1-0, H1-10, H1-2, H2AC20, H2BC18, H3C1, H4C1, HMGN3, HNRNPA3, HNRNPC, HNRNPH1, HNRNPK, HNRNPM, HNRNPR, HNRNPU, HP1BP3, HRNR, HSPA2, HSPA9, IGFBP3, ILF2, ILF3, IMPDH2, ITIH4, KCTD17, KCTD2, KCTD5, KIF11, LGALS1, LIMA1, LLPH, LMNA, LSG1, LTV1, LUC7L2, LUC7L3, LYAR, MAP3K20, MAP7D1, MATR3, MDK, MPRIP, MRPL14, MRPL37, MRPL40, MRPL46, MRPL9, MRPS16, MRPS27, MRPS34, MRPS7, MYBBP1A, MYH9, MYL12B, MYL6, MYO1B, MYO1C, NAP1L1, NAT10, NEXN, NGDN, NIFK, NOLC1, NOP16, NPM1, NUDT21, NUSAP1, PARP1, PHKB, PKM, PNN, PPM1B, PPP1CB, PRDX1, PRMT5, PRPF19, PRPF31, PUM3, RACK1, RALY, RBIS, RBM10, RBM39, RBMX, RIOK1, RNGTT, RPL10, RPL10A, RPL11, RPL12, RPL13, RPL13A, RPL14, RPL15, RPL17, RPL18, RPL18A, RPL19, RPL21, RPL22, RPL23, RPL23A, RPL24, RPL26, RPL27, RPL27A, RPL28, RPL29, RPL3, RPL30, RPL31, RPL32, RPL34, RPL35, RPL35A, RPL36, RPL36AL, RPL37, RPL37A, RPL38, RPL4, RPL5, RPL6, RPL7, RPL7A, RPL8, RPL9, RPLP0, RPLP1, RPLP2, RPS11, RPS13, RPS14, RPS15, RPS15A, RPS16, RPS17, RPS18, RPS19, RPS2, RPS20, RPS23, RPS24, RPS25, RPS26, RPS27, RPS27A, RPS29, RPS3, RPS3A, RPS4X, RPS5, RPS6, RPS7, RPS8, RPS9, RRP12, RSL1D1, RTCB, RTRAF, SART1, SCYL2, SDHA, SF3B1, SF3B2, SF3B3, SFPQ, SLC25A3, SLC25A5, SNRPD1, SNRPE, SPANXB1, SPATS2L, SRP14, SRP19, SRP68, SRP72, SRSF1, SRSF10, SRSF3, SRSF9, STK38, STOML2, THRAP3, TMA16, TMOD3, TOP1, TPM1, TPM3, TPM4, TRA2A, TRA2B, TRAP1, TRIM21, TSLIG3A, TSR1, TUBA1B, TUBB, TXN, UBA52, UTP14C, UTP23, VIM, WDR77, XPNPEP3, XRCC5, XRCC6, YBX1, ZNF22, ZNF593
